Source: Rummagene, which extracts columns of genes from supplementary tables. Genes are given as human symbols even where the study used another organism, and not in the table's order.

Genes (6): BAG6, C6orf47, CLIC1, GPANK1, MSH5, PRB3
Column: v1.xml-Table_2-Descriptive_Sequence_Groups; v1.xml-Table_3-Representative_Gene

Paper: PMC13761711
